Paper: PMC4603525
Gene lists read by software from the paper's tables and supplementary files (Rummagene). Names were converted to human gene symbols, whatever the organism studied; row order is not kept.

Column: bbi-suppl.4-2015-011.nxml--GENE
Caption: A breakdown of major genes present in domestic animals is presented below and in **Table 1**  Major genes detected in domestic animalsSOX5MNR2EOMESHAO1/BMP2BCDO2CDKN1A/BHAS2FGF4IGF1FGF5, KRT71, RSPO2MSTNFMO3DGAT1ABCG1RXFP2BMP15BMPR1BDMRT3RYR1PRKAG3PPARDIGF2CAST
Genes (19): ABCG1, BCO2, BMP15, BMPR1B, CAST, DGAT1, DMRT3, EOMES, FGF4, FMO3, HAS2, IGF1, IGF2, MSTN, PPARD, PRKAG3, RXFP2, RYR1, SOX5
